Paper: PMC13764288
Gene lists read by software from the paper's tables and supplementary files (Rummagene). Names were converted to human gene symbols, whatever the organism studied; row order is not kept.

Column: v1.xml-Table_5-Genes; v1.xml-Table_5-Ensembl_ID
Genes (15): MTOR, CXCL8, TP53, CCL2, BRCA1, TSC2, CDK2, CDKN2A, CDKN1A, HMGB2, CXCL1, THAP11, E2F1, HMGA1, PTEN
